Paper: PMC9262247
Source: Rummagene, which extracts columns of genes from supplementary tables. Genes are given as human symbols even where the study used another organism, and not in the table's order.

Column: fphys-13-905523.nxml--Fold_1
Caption: the corresponding training performances of all supervised ML diagnostic models can be found in **Table 1**  All genes and their Fisher Scores were selected by the feature algorithmGene nameATP4AESRRGCBLIFATP4BKCNE2TIMP1INHBACPA2MYRIPMT1M
Genes (10): ATP4A KCNE2 ALDH6A1 ESRRG TIMP1 ATP4B INHBA CBLIF CPA2 MT1M

Column: fphys-13-905523.nxml--Fold_3
Genes (10): KCNE2 CBLIF ATP4A ATP4B TIMP1 INHBA MT1M ESRRG GKN1 CPA2

Column: fphys-13-905523.nxml--Fold_5
Genes (10): TIMP1 SST INHBA ATP4A KCNE2 ATP4B GKN1 CBLIF MT1M ESRRG

Column: fphys-13-905523.nxml--Unnamed_6; fphys-13-905523.nxml--Unnamed_8
Genes (10): CPA2 MT1M INHBA CBLIF TIMP1 ATP4A ESRRG MYRIP KCNE2 ATP4B
